Paper: PMC3582877
Source: Rummagene, which extracts columns of genes from supplementary tables. Genes are given as human symbols even where the study used another organism, and not in the table's order.

Column: 11481_2012_Article_9401.pdf-10-Unnamed_2
Genes (8): CD36, TLR1, TLR2, TLR3, TLR4, TLR6, TLR7, TLR9

Column: 11481_2012_Article_9401.pdf-15-CAT
Genes (7): ABCC1, GCLC, GCLM, GPX4, GSR, GSS, TXNRD2

Column: 11481_2012_Article_9401.nxml--Common_Name
Caption: or SYNDA exposure of BV2s was an upregulation of antioxidant response gene expression (Table **3**)  Oxidative stress gene expression changes following SYN treatment of BV-2 microgliaSYNDAGPX1PRDX1GSTA2NQO1HMOX1HMOX2CATGCLMGCLCGSSGSRABCC1NOXTXNRD2GPX4
Genes (14): ABCC1, CAT, GCLC, GCLM, GPX1, GPX4, GSR, GSS, GSTA2, HMOX1, HMOX2, NQO1, PRDX1, TXNRD2
